Gene lists read by software from the paper's tables and supplementary files (Rummagene). Names were converted to human gene symbols, whatever the organism studied; row order is not kept.

Genes (11): BBC3, TLR2, CCL2, DDIT3, BAX, HPRT1, CXCR4, BAK1, SELPLG, BAD, PMAIP1
Column: CAS-113-2738-s001.docx-0-Gene
Caption: Table S4  Click here for additional data file

Paper: PMC9357625
